Paper: PMC9682410 (part 3 of 3)
Gene lists read by software from the paper's tables and supplementary files (Rummagene). Names were converted to human gene symbols, whatever the organism studied; row order is not kept.

Column: Table_1.XLSX-Sheet1-Unnamed_12
Caption: variation, from 85 genes in the royal-blue module to 1954 in the green module (**Supplementary Table S1**)  Click here for additional data file
Genes (1853): DLK1, KDM3A, NSMCE1, TCP1, LRRC3, RALGAPA2, G6PD, LGALS3BP, FUT4, AHCY, RAPGEF3, HIKESHI, TANK, AZI2, CNTNAP1, RPS4X, KRCC1, ZNF521, SMARCD2, MT-ND2, HVCN1, PACSIN2, PFKP, ACAT2, CDK2AP1, THBS2, TLR5, LRP10, NUMA1, TPMT, SGSM1, GSDMB, COQ9, PCTP, CPEB1, PFKFB1, YARS1, ETFA, DHCR7, TBC1D31, PRND, KIF1C, NDUFAF6, PRRX1, GAB2, LRRFIP1, ERH, MTHFD2L, NOAZFP, YWHAE, LAP3, GLYAT, SLC25A37, ELOVL6, DHFR, IDI1, YWHAH, FHOD1, UQCRC2, GSTT2, TNS1, FANCA, ACTR5, MMAA, IMPA1, DOK5, ECHS1, CPQ, MYH9, GYS1, IDH3G, ATOX1, COA5, PIGS, ARAP1, SPOUT1, CSPG4, SLC29A2, PSMA4, DRC11L, IDH3B, EXTL3, EIF2S2, PLAT, CC2D1B, MICU2, PHACTR1, SNX33, TRAP1, PEX3, CERCAM, MLEC, NR2F1, LITAF, FXN, S100A13, WNK4, LFNG, DBNDD1, MTHFS, CLYBL, KCNA6, MRPS22, C4A, GPR153, ECM1, ACSBG1, SLC22A3, HADH, F11R, BOLA1, CHD3, RHOU, PXMP2, NOP16, GKAP1, FMO3, MAIP1, ZBTB4, LYSET, TNNT2, CARD11, PINX1, MDH1, ATXN10, FDFT1, MEDAG, TMEM97, KRT19, ARID1A, GFM1, CRAT, STK38, RMND1, TMEM60, NPC1, SLC29A1, KSR1, ENOSF1, MGLL, EVC2, GALNT12, FYN, TMEM181, LPCAT1, MT-CO3, MIMS1, ATP5PF, SOD3, KLF15, PTGS1, ZC3H4, ADM, IL6R, DYNLT2B, MT-ND6, UCK2, PSMD14, MNT, UQCRFS1, IGF1R, ZNF862, EMP3, ADGRD1, ASB2, ARHGEF18, CACNB3, GLRX2, ITIH5, OLFML2A, NSUN3, BBS2, FBXO8, LSS, ATPAF1, DEPP1, TCF7, PMP22, SQLE, EHHADH, GLI3, CRTAC1, CYB5B, MTHFD1, GSTT1, OLFM1, MINDY1, MGST1, GPX8, FBF1, EIF2B1, LRRFIP2, UBFD1, RETREG3, MSRA, NDUFB2, ARHGEF17, CLU, AK4, HACD1, SMAD3, SLC7A6, PNPLA2, ZFTA, LANCL2, DBT, WDR1, SUOX, GPI, GTF2H5, RNF41, FDX1, TDRP, KIF24, PGD, PCK2, INVS, CRIM1, ALS2CL, ARHGAP23, ADAMTSL1, PLPP3, VAT1, FZD6, TTC9B, BCAP31, ZER1, SRL, L2HGDH, KCNIP2, TNFAIP1, OGDH, ALDH5A1, MPDU1, GPT, DEGS1, ANGPT4, CNNM2, FANCI, DYNC2I1, SKIC8, ADAMTSL5, TRAPPC2, HMGXB4, OAF, FKBP4, SORT1, TUBB6, CRTC3, PPP2R5A, ARF4, MTX2, ACTR6, TRPM6, SIGLEC1, SLC22A5, IGF2R, MID1IP1, RNF10, MGST3, HOOK2, COQ3, CTPS1, PSMC6, LOXL4, DNM1L, ATP23, CMBL, FBLN7, EMC2, ATP6V1D, ABCG2, LYPLA1, GADD45A, SYT15, NMNAT2, MCCC2, CTSV, AVEN, PHYHD1, CTSK, FGGY, ARGLU1, GBE1, POLR1B, MAGOHB, ZFP69, NHSL3, NPLOC4, PRDX1, ARHGAP32, PDZD11, XPNPEP2, UBE2A, IDH3A, AGPAT5, ATP5F1C, ATP10A, MTMR4, ADAT2, A4GALT, TMEM9B, ATP5F1B, C3, ADD1, MSMO1, ADIG, GSTM1, TBC1D7, FAM171A1, RGS2, GATB, MT-ND4, ATP12A, ACSF2, VWA2, ADORA2B, ANP32A, LRP1, SERPINA5, LLPH, GSTA4, RNASE4, ISLR, ASNS, ADK, FNTA, PECR, APOE, IL17RE, NCS1, COPS5, DAD1, ALDH2, PNPO, NECAB3, ZNF385A, APOA1, FNDC4, GALNT2, CHST8, S1PR3, ZNF512B, FLOT1, ACSM1, TOB1, TNFAIP2, EXOSC7, SLC25A3, DYSF, SLC31A1, SRD5A3, PPARG, GRP, RASL11B, ISCU, COX15, COQ2, SMIM11, UCP2, MICAL3, NIPSNAP1, TMEM243, CHCHD4, CFL2, ITGB5, NPR2, SIPA1L3, MRPL15, ACAA1, H6PD, EBP, GREB1, CFAP298, KAZN, NFS1, IBA57, MED20, CC2D2A, CYP51A1, ECHDC1, ADHFE1, SUV39H2, ABHD5, SEC14L1, STEAP3, ECH1, REXO2, LMO4, PPT1, PARP3, CHKA, SGK2, TNFAIP6, LPAR1, MARS2, IL17D, PPIP5K1, MOCOS, MYC, KLC1, OCLN, DDAH1, GEM, SIAE, PDGFA, FLCN, MRM3, TLR4, MTERF2, PSMB7, HSDL1, SLC25A6, CELSR2, LEO1, STAB1, NAT14, RPS6KA5, HEXB, MBOAT1, CISD1, ABCA6, DSEL, EML2, EP400, PHKB, MDH2, SDHAF4, TTC7A, PIM1, SMIM8, LAMTOR5, DMAC2L, CRYZ, CYP2W1, AK5, ATP8B2, NDRG3, CBS, FGF16, MTCL1, ANKH, MOCS1, TCAIM, ARHGAP22, BAG3, TSC22D1, ITGA11, ZDBF2, MICU1, ELP6, KGD4, COX11, MCM10, MXRA5, ZNF174, NAGPA, TMEM266, SUMF1, NFKBIZ, FLI1, MLXIP, LDLRAD3, RBBP8, PLIN3, MT-ATP6, GPD1, NQO2, SAMM50, ARRB1, ITPRIP, TRIM7, MAF, PSAT1, PYGO1, SPAG5, UCHL5, CD5L, RFT1, SFRP1, EPAS1, SPR, ANKRD42, RNF207, ACSF3, PEBP1, RIN2, CA4, LRPPRC, ATG16L2, APEH, RTCA, ABHD10, PIP4P2, PBXIP1, PRXL2A, DGKA, LSM3, CASP9, POLR3GL, SLC27A3, PARVB, TPST2, TADA2A, MKLN1, NPC2, POLA2, CLIC1, CDC42BPG, CSNK1E, LDHB, BCL2L1, SELP, LTV1, ARSL, FAM204A, HOXA5, POLR2M, WDSUB1, TBCE, ERGIC2, BCCIP, BCOR, COX16, QPRT, ELF4, TOB2, BAG2, AGBL5, TNFAIP3, FAM162A, SNCG, EEF1E1, MAP1A, CADM3, SELENBP1, HSPE1, ACOX2, KCMF1, GALNT15, ACIN1, TSEN15, SLC22A4, CHCHD3, AP3S2, LIX1, OSR2, EFNB1, PRKAG3, RARS2, TALDO1, KANK2, EHBP1L1, BORA, DCBLD1, RNF170, CHRNA1, DAP3, VEGFA, MORC2, TRIP10, RNF14, KLHL25, CYB561D1, TEC, DTX1, ECI2, VIM, NUCB2, PEX19, DENND2B, IL27RA, KRT9, BCAT2, ZW10, BZW2, PRPS1, TMEM230, MRPL9, PXDC1, CCDC127, CDK8, ATG4A, AIFM1, GK5, TPBG, FKBP3, GSPT2, TSPYL2, RASSF5, ECHDC2, RHBDD1, ATG3, ACKR1, RETSAT, ARSG, LYRM9, SLC66A3, NDUFA5, QPCT, NCOA5, SMG6, PKM, PGAP2, CKB, PTDSS1, ADAMTS16, PHF8, FAHD1, RCOR2, TRIM45, SDHD, SIN3B, CLDN10, ITIH4, DNAJC21, BIN1, EVC, TMEM126B, GART, FXYD5, HSD17B7, MVD, DENR, SRP19, LRRC28, MANEAL, LLGL2, COMMD10, FITM2, CSTB, RND3, NAPB, DUS2, PSMD11, MLLT6, PRUNE2, RBP1, COX5A, BLOC1S2, DENND1A, B3GNT2, CDC123, KPNA2, CIDEA, GCDH, TCOF1, ANAPC13, KCNH3, ACSS2, TINAGL1, MAN1C1, COX7A2L, TRIOBP, PPP5C, ZC3H8, PLEKHF1, MTRFR, AGK, FBXO48, RETREG1, PTTG1IP, AAMDC, CCN5, PARD3, SHROOM1, SLC7A8, WDR93, BCORL1, ZFAND5, DPH6, ZCCHC24, TRAF3IP2, EPHX2, PODN, SIRT4, TRIB2, COL5A1, SLC25A16, RAPGEF5, BOC, TNFSF13, SYNC, LRRC32, AK6, XG, NDUFS4, STAMBP, ARHGEF28, UNK, TCIRG1, TRRAP, ETFDH, ALDH7A1, NAV2, TRIAP1, SIRPA, PREP, SCUBE2, PLAA, HABP4, DNAJA3, TAF9, MXRA8, BAX, CFAP184, PDCL3, PCBD1, OTUD1, THOP1, STRAP, RELN, MFAP4, ADCY6, DNAJC28, SLIRP, AGPAT2, TMEM220, MTHFR, SSB, TMEM140, GLYCTK, ATP6AP2, GOT2, MCEE, TMEM165, CISH, NDRG1, PTRHD1, RAD18, ABHD6, APC2, CDKN1C, VMA22, ZNF331, MTCH2, LARS2, ATP9A, GLUD1, RARA, JAK3, ACOT4, STARD3NL, PTPRS, FNTB, PLA2G7, CDKN2C, HIBCH, CHRNA3, PSMA2, CD248, RAB32, RTL5, JADE2, FXYD1, TMEM132A, NRBP2, VSTM4, ATP8B1, FAXC, ABAT, BET1, SLIT1, ZNF609, NT5DC1, TSPAN14, MMUT, TNK2, DPP4, EPOP, PLXNA4, PRR5L, TCAF2, KCNMB4, OGFOD3, HIBADH, GABARAPL1, CHAF1A, SC5D, OXCT1, DONSON, PFN2, FASTKD3, RIDA, TTC1, GARNL3, KYAT3, MRPL39, GNG10, NKD2, PJA1, DNAJB4, UBE2D4, GYPC, EXOC1L, SH3PXD2B, PAPSS1, MIDEAS, CGN, RAD1, MRPS33, MRPL18, APEX1, NDUFV2, PRKAG2, DBN1, DDIT4L, MMADHC, ACSL5, SH3BP4, CLIP4, INSIG1, TGIF1, SLC25A33, SLC35E2B, RAD54L2, IFT52, ZNF274, SLC6A20, SYTL2, CXCL12, BCKDHA, SLC16A7, KMT2D, PPA1, NID2, CCDC28A, BHLHE41, NDUFA6, RBM8A, NUPR1, TMEM44, IFNGR2, NFU1, SCOC, DMPK, ATP5F1A, SH3GL2, CAPRIN2, NDUFA9, ADAMTSL4, PSPH, ACSL1, THBS3, FZD1, FUNDC2, MED12, WDR17, ERLIN1, CCT6A, PDHB, SLC11A2, S100A10, SRXN1, VMA12, ZMYM3, FMOD, CDC25A, SCCPDH, EIF3D, MAST3, RARRES2, ATF5, TYK2, TLE4, GLO1, PSMD13, CYB5A, IP6K3, COL14A1, BMF, SMIM3, VASP, GBA1, ZNF34, DESI1, ACTN1, MFN2, TMEM14C, AQP7, CD9, LNP1, LACTB, CIDEC, ALPK3, COQ5, LY6E, NDUFAF1, MAGEH1, ZNF526, ATOH8, TIMCC, GPNMB, TMBIM6, THBS1, MTFR1, NRXN1, ZFP36L2, WDR45, MRPL51, DNAJC12, COA3, HAT1, JUN, ENOX1, LSM12, FSTL3, TSLIG3A, RNF157, PSMA3, RCL1, CXCR4, PDHA1, GATA5, CCL21, BTG1, BNIP1, KCNK2, TAF4, NTPCR, PINK1, MNAT1, SNX19, MAPKBP1, PARM1, IRS1, SSC5D, DHCR24, LASP1, CX3CL1, VCF1, FES, GHITM, ECD, PLEKHO2, NFIX, AASDHPPT, CYB5R2, ELP4, CHUK, ACAT1, SOD1, ZCWPW1, TMEM35B, GLB1L3, DNMT1, UCHL3, MEMO1, HYOU1, AARS1, HINT1, UBE2V1, SLC25A26, SCIN, HIF3A, PLCG1, NDUFA8, SHQ1, PMPCB, PTER, SLC25A23, ZNF583, ZMIZ1, DLD, RCC1, MYRIP, MYO1E, SPTSSA, CDHR4, PDIA6, ADRB2, PHYH, MMP15, ADGRA2, GID4, VDAC1, B4GAT1, KCNB2, MST1, GFPT2, WDHD1, NDUFB3, WASHC3, TMCO6, NPR1, AGFG2, COLEC12, AUH, PRDX6, GPX3, KLHL31, AS3MT, ATP5MG, ACVR1B, PLIN5, CLCN3, SHMT1, DDX5, PROS1, NARS2, JAG1, SIPA1L2, ITM2B, MRPS5, GSS, TXNRD1, CMPK1, ARHGEF40, RPL23A, SPATS2, RNF19B, TCF7L2, TMEM63A, SHMT2, EXTL1, PKNOX2, MRS2, IQSEC2, PPP2R3C, PLEKHO1, MTCL2, AHCYL2, MEGF8, MTARC1, HINT3, SFRP4, PYGB, NECTIN1, S100A4, MRPL34, PCCA, CYB5R5, HDAC4, ZC3H7B, VDAC3, FGF9, LRRC71, METTL3, DPH2, NDUFV1, EGLN3, SMURF1, SUN2, BUB3, CACNA1A, CDKN1B, APCDD1, ACADM, ZNF592, LIN52, MIEF1, COQ10B, TULP3, COQ6, DUSP11, MDFI, TXNIP, CREG1, RIOX2, RBMS2, PNMA1, NDUFB5, CDK5RAP2, THRSP, PNRC1, MAP2K1, GRAP, MRPS30, SLC25A4, OTULINL, SYN2, FAM151B, ARHGEF10, NDUFV3, GPC3, ZSCAN26, DAPK1, ATP5PD, CCNL1, PLAUR, STIMATE, AXL, PPIA, SUCLG1, CNRIP1, SEMA4D, SDC4, ADCY5, CA2, TRIM27, LONP2, MCCC1, SLC13A3, HSPD1, PIPOX, MAP3K14, PSEN2, YARS2, KLF11, PSMD7, ENPEP, GFRA4, ZDHHC13, TSC22D2, KCTD2, MED27, UNC13B, ACADS, GYG2, GIGYF1, POLB, WIPF3, SLC25A35, SEMA6A, KIAA1217, FANCG, KHDRBS3, S100G, DCUN1D2, AGAP1, LETM2, STRIP2, RWDD1, PDE1B, TRMT11, CRCP, MFF, CNTROB, STX8, PIGC, TNXB, NFKBIA, MLX, MCUR1, AK2, TNFSF18, MRC2, TGM3, TUBG1, CST3, PDIA4, CTDSP2, GLRX3, CLEC3B, UBTD1, GRAMD4, AKAP8L, KLK10, RABGGTB, BSG, RASAL1, UQCC1, CLMP, IMPA2, CS, MPHOSPH6, SAPCD2, GDE1, GRK5, LMNA, TECPR2, CCDC86, PRKCZ, IL4R, YWHAZ, MST1R, SLC4A11, NTNG2, MAP2K5, PSMB1, MED25, TDRD7, RHOG, KATNIP, PSMA5, PRDM1, GATC, CBR4, PCBP2, MCM7, PKD2L1, PREB, HTRA3, PIR, STAT5A, MSRB2, C5AR2, FCN1, GRK2, LTBP4, TRIM11, MRPS28, DNAJC30, PAPLN, SRPX2, SMIM19, AIFM2, MAT2A, UMPS, HIGD1A, RASGEF1B, DDX24, ANPEP, GAREM2, CFAP36, STRADB, VBP1, CCDC3, MRPS15, GLOD4, IFNAR2, MRPL30, GRPEL2, NQO1, CAPN1, LDLR, ARRDC2, CDH1, SQSTM1, TIMP4, NTAN1, SFXN4, TIMP3, VOPP1, CRISPLD2, MPC2, SLC9A1, PPP1R3C, TKT, HDHD2, TMEM43, UQCR10, GTF2E2, TTC13, DHDH, CRIPT, ACAD10, MYZAP, PTCD2, SLC2A4, RILPL1, EEF2K, FCGR2A, XDH, RRM1, PCDH12, RTRAF, DECR1, PGM5, S1PR1, DSN1, TNS3, PRDM8, PDHX, GMDS, KIT, SCN4B, LIAS, PYGL, PLTP, GAB1, RPA3, HOXA6, COL6A3, MRPL3, OSBPL5, ISOC1, EPB41L3, RBM5, CPT1A, SLC7A1, ADARB1, PTGFRN, VEZT, NDUFC1, TMSB10, TXNL1, MT-ND1, RIT1, ZNF16, STK40, FIBIN, JAM3, DNAH1, IVD, TOMM5, SPOCK2, CRB1, ACTG1, GAR1, SRRM1, MRPS11, MUSTN1, BCAS3, CHPT1, LTBP2, EIF4G1, TGFBI, MRPS21, ME3, LRRC4C, PARD6G, WDR73, ATP6V1C1, H2AZ1, ELOVL5, FHL1, TBC1D9B, FLNB, SAXO6, MRPL35, FASN, AP3M2, IPPK, ARL4D, ANKS1A, PSCA, NXPE3, GSN, HSD17B10, MRPS14, SARM1, WSB1, IQCE, THY1, ODR4, CKS1B, MRAS, H3-3B, PDE4A, GNG7, AMZ2, NDUFAB1, NDUFB6, LGALS4, ATP5MC3, BCKDHB, GSDME, TEFM, HYKK, TBX3, PPM1K, PSMA1, NNT, CENPS, UBR7, LDHA, NUCB1, ACLY, EIF3I, PNPLA6, AMACR, ZBTB16, ZC3H6, NSG1, SIPA1L1, MRPS27, GSTA2, TUBB, HACL1, GRAMD2B, PROSER2, ZNF423, STK10, LPIN1, APOD, MRPL54, CENPU, DUOX2, TGDS, ALAD, XPNPEP1, CALHM2, SH3PXD2A, SFRP5, CNNM3, PDPN, MMD, ARHGAP1, ARHGEF37, TMEM37, CCND1, ASB11, PCYT2, TOMM40L, RNF128, PLEKHH3, SLC25A17, SNED1, PPFIA4, SLC19A2, SDR39U1, COL18A1, MPZL1, SDHAF3, ZNF207, POSTN, PGAM1, MRPL13, CMIP, GALM, LPAR3, STN1, NSD2, SRPX, PRICKLE1, RYR1, CLDN15, RCN1, HSD17B12, PMVK, ZFP36L1, AZGP1, APOO, IQSEC1, GGH, WWC1, PPP1R1A, ATF3, TXN2, ATP2A3, LACTB2, PSMG2, PUS7, HNRNPDL, CAPN2, SLC20A2, TTC38, CLCF1, DENND4B, CCT2, AFAP1L1, SFXN2, IGFBP2, PSMD1, SLIT3, RAB11FIP5, ANGPTL6, SLC2A1, PATZ1, SLC25A20, JDP2, TAF12, UBE2L3, PM20D1, MT-CO2, ZNF227, CAAP1, HMGCS1, NDUFAF7, HBS1L, COL12A1, TUBGCP4, EZH1, RNF145, TAPBPL, CNKSR3, PLA2G12A, SPRY2, DOP1B, MYH14, ATP6V1H, GCH1, IMMT, NSDHL, RFK, OXA1L, MCAM, NES, PFKFB4, ALG14, MYO10, POU6F1, PTGER4, ADCY9, PPIL1, RNFT1, LAMTOR2, ATP5PB, HOGA1, EBF3, PFKFB3, SH2D7, DSE, PAIP2, FOXO1, CCL24, DHRS3, GFM2, CALCOCO1, PLXDC2, TTC19, SYNGR2, CTIF, ATG7, PLAGL2, HSD3B7, SIGLEC10, LRG1, STXBP6, DGKZ, ACO2, CAVIN1, DNAJC1, UQCRB, TRNT1, ETNPPL, ALAS1, DLG3, ASRGL1, RMDN1, PSMC5, H4C4, TTC32, ITPR3, SOCS3, MYO7A, TMTC2, RWDD3, DNAJB1, SERPINB9, PAK6, AOC3, GPT2, TIMM8A, TPST1, RGCC, NCAPD2, NUDT19, GADD45B, TXNRD3, ZNF217, GPM6A, ANXA6, KIAA1143, RIPOR3, TXN, APOL3, KIAA0408, CCDC85C, ENDOD1, VRK3, TARS3, MTERF3, TECTB, TAMM41, LSR, SOBP, ACACA, OSR1, GLI2, TNK1, SPP2, EPHX3, SEH1L, LRP4, TMEM14A, HOXA10, THEM6, HNRNPA0, SAFB2, FCGRT, MMP14, GOT1, SKI, TBCA, MMRN1, F3, ALDOC, MRPL44, BUD23, SLC25A1, ACKR3, CIRSR, NARF, HAGH, TNRC6C, ALDH18A1, WHR1, ST3GAL1, TPM4, C1R, COX14, POGZ, SRD5A1, S100B, ASXL1, NIPSNAP2, MRPS10, TLCD5, TCTN3, MT-ND5, ABHD11, VWF, DKKL1, MECR, CYSTM1, MMP19, GTPBP4, PACS2, OCIAD2, RPS4Y1, AKIRIN2, PLAC9, CATSPERG, GPAM, MT-CYB, ECT2, ICAM3, KLF4, PCSK6, ACYP2, TIMM9, FLT4, SBDS, DCXR, RAB1B, LIMD1, CWC25, MPC1, TST, ZNF613, PRKN, AACS, ANGPTL8, MOCS2, FOXO4, RBKS, CDK5, NME1, PRELP, EIF2B3, GLUL, CD99, DBI, ADCY3, HSPA9, CABLES1, HBEGF, ME1, FHL3, SDHC, SPG21, MTRES1, NCBP2, RASD1, SDHB, CGRRF1, THAP6, SRC, TMEM120B, FH, UQCRC1, RHPN2, CYP2B6, SIN3A, PRDX3, TIMM23, EIF1B, SPSB1, HMBS, SSBP1, MOGAT3, NUDCD2, PSMA6, NTN4, ANXA3, CCDC69, TMEM106C, KIRREL1, DLAT, SCG3, ADAM33, TTC9, PIN4, VPS45, DCN, RAB31, CCDC8, SLC6A2, SMYD2, ECHDC3, ZNF318, TYW1, LMAN2L, ATP5PO, DLST, ARHGAP10, PON3, ALDOA, TTC23, PFKFB2, FBXO9, CYRIB, CRIP1, FSD2, PCOLCE2, PCCB, PRELID3B, ZNRF1, DHDDS, SAE1, CREM, HMGCR, DLG5, NDUFS1, STAT6, DNASE2, MACROD1, DCTN5, JPT1, ESYT1, BRD4, SLC8B1, MYD88, PHTF1, AUTS2, LYAR, NDUFS2, ZHX2, RFC3, CYCS, GCAT, GAB3, AHSA1, POMP, NDUFA10, ITGA6, OSBPL10, HOXA3, SMPD3, CRYAB, KIFC3, MPV17L, CPT2, LARP6, ACOT2, TMEM178A, PIK3IP1, AADAT, RNASE1, PLPBP, VASN, SLC15A4, PYROXD2, COXFA4, EMC3, MRPL24, BDH1, CAPN5, PTCD3, NADK, RSPO3, COX7A2, IRF2BP2, PPIL3, CLCN6, REV3L, MEF2D, GRPEL1, SMARCAL1, PDGFC, ITGAE, NYNRIN, YWHAQ, EXOSC9, SERPING1, SOD2, DAGLA, RAP1GDS1, NIPA2, DNM1, ERG28, SPIN2A, TMEM128, DYNLRB1, MOB3B, KCNC4, R3HDM1, ANAPC16, CHAC2, DAB2IP, NAP1L5, CDC37, PAK1, GNAL, PGK1, NCALD, EIF1AX, TCFL5, TXNDC9, COX17, FBXO22, LDLRAD4, ETFRF1, AGPAT3, TMEM70, ABCB8, MRPL45, APOOL, MCTS1, COQ7, NAA20, RGN, COLGALT1, EML6, ASB10, SPEN, PLEC, TMEM185A, CSF1, CEP44, CD34, BAHD1, MERTK, ALDH1L1, PDE6A, YPEL5, SLC25A5, ANO1, TOP2A, ABCF2, MME, HOXA7, NFATC1, KLF10, FZR1, PAAF1, CNPY4, MKNK2, ITPRIPL1, MRPS31, SDHA, MAGED2, NAV1, BPHL, PRR13, SPINT2, MTFMT, SSR1, TCEAL9, OLFML1, TMOD1, SLC37A3, IGSF8, TFB2M, MRPL19, TM2D1, MYADM, ANXA2, PPP1R18, CHIC2, MYO9B

Column: Table_1.XLSX-Sheet1-Unnamed_13
Caption: variation, from 85 genes in the royal-blue module to 1954 in the green module (**Supplementary Table S1**)  Click here for additional data file
Genes (223): TESK2, GCNT2, BMAL1, FBP1, DYNC1H1, MAOB, ADGRG1, NDNF, H2BC5, MYL12A, FBXO10, SPRY1, SHCBP1L, ADCYAP1R1, P2RY2, USP27X, H1-2, FAM107B, HSP90AB1, ACP2, SH3YL1, AQP3, CINP, TJP2, AMOTL2, CDC42EP3, RFX2, LRATD1, HEBP2, CCL2, TLN2, PHF7, SVEP1, MKI67, SLCO2A1, TAF1B, ZNF75D, ACSS1, LRRC8D, SATB1, TIPIN, CYP39A1, DIPK2B, PRKCA, ACBD6, SLC4A1, HMGCL, CCDC80, TNNC1, DNM3, DNAJA1, DUSP6, ZNF672, TUBA1A, ST6GAL1, DDX19B, FHIP1A, SMAD1, CIMIP2C, XRCC2, APOLD1, CCDC170, LMNB1, ASAP3, MOXD1, ESR1, TMSB4X, RNASE10, PLEKHA6, EBPL, WNT2B, DLL4, KIAA0040, TMEM150C, LRIG3, PPP1R16B, S100A11, NMRAL1, PPIE, CENPL, ANGPT2, COL5A2, SLC25A41, BTG2, SDS, TTC21A, RNASEH2B, TMEM176B, CITED2, GFRA1, SNRPA1, KIF25, TMC6, RRAGD, HCRTR1, VIT, PRSS23, LURAP1L, SLC6A16, COL6A6, CCRL2, CCL14, IGF1, ZC3H10, SLC39A14, SERPINB8, GABPB1, CYB5D2, MYL6B, MOG, DHRS4, TENM2, PACC1, CATSPERB, POGLUT2, RFLNA, GSTM3, NEO1, CTSA, TRPC6, HEY1, OGFOD1, ABHD17C, HSPA1L, PCLAF, PGBD1, UBAP2, THBS4, LYRM1, BHLHE40, SEMA7A, MSRB3, COL8A1, HSPA5, ELL3, ABCC11, GUCY1B1, CD93, PRSS2, EHD4, ADA, GARRE1, RAB3B, EXTL2, CD1D, AKAP1, POLR1H, CSF3R, SARS2, TBL2, VCAM1, SUMF2, PBX3, ADPRM, TPPP3, PTCH1, LOXL1, ZBTB46, GNGT2, GLB1, PRAG1, ZWINT, VILL, SDC2, HECTD4, DTL, UNC5B, FBXL2, CLSTN3, CXCL3, TRIB1, CREB3, DCLK2, TMEM102, GSTO1, FAM229B, FGFR2, PGM3, PHLDA1, PTGS2, CPXM2, RGS16, PPP1R1B, CCNG2, ETV5, CDC23, SND1, DOCK3, HSPB8, RDH10, SHLD3, STAC, B3GNT3, NLN, TTC9C, INTS6L, SCARA3, CLEC1A, ING2, PLBD1, BMP5, SULT1A1, CP, LYPD6, UBB, CCN3, PCBP3, COQ8A, UBE3C, SPECC1, CAMK1, DHRS7, COX7B, CPT1B, BNIP3, F2RL2, N4BP3, RET, ANKRD26, LYSMD4, SPARC, COL5A3, CHST15
